Source: Rummagene, which extracts columns of genes from supplementary tables. Genes are given as human symbols even where the study used another organism, and not in the table's order.

Genes (19): ITGB7 ITGA4 TLN2 PHLDA1 TLR8 CCNB1 CASP1 THBS1 SPP1 FOS FN1 FOXP2 NFIX NRXN1 GAPDH COL1A1 PLOD2 CXCL10 TMEM176A
Column: Table1.xlsx-qPCR_Primers-Unnamed_0

Genes (5): FOXP2 NFIX TLN2 NRXN1 FOS
Column: Table1.xlsx-siRNA_Candidates-siRNA_Candidate_Sequences

Genes (327): BDKRB2 COL6A2 TGFB1 TEAD4 AXL ATAT1 COL6A3 POSTN CHRNA9 CASP5 SPP1 PFN1 PTN CASP2 USP53 LRP11 PTCH1 CARS1 F11R ITGA4 TMEM87A NFKB1 TMC5 UCN CHI3L1 VCL PSPH RCAN1 KIT RAC1 BAK1 PSAT1 CFL2 LAMA4 WWTR1 PTPN11 SRC VTN MAP2K4 DAG1 ADGRV1 CDC42 NUP153 ENDOG MOB1A ILK MAPK8 LIMK1 PTPRQ ITGB2 PLEC PKD1 TMEM63A IPO7 FLNB TIFAB PIEZO1 CSRP3 CFL1 ATR CAV3 FERMT2 TNFRSF1A PKD1L1 LAMB1 TMC3 ROCK2 FADD COL3A1 BCL2L1 PPL TXNIP ACTG1 TLN1 GCLC GADD45A SLC2A1 NRXN2 KRT5 NRXN1 TEAD3 ITGAM CAPN2 SYNE1 ITGA5 ARPC1B KCNK4 SCN1A GATA4 MAP1B SAV1 VASP ACTA2 CD44 JUND CNTNAP2 FN1 TTN PKD2L2 KCNK2 LIMS1 PTK2B LTBR CCN1 RETN ANO3 ITGA1 PXN MAP3K14 BAD CCNB1 ITGA11 PKD2L1 IGFBP2 LIMK2 MEIS2 GAP43 FBN1 CASP8 TMC7 CCN2 CASP1 NUP98 HABP4 ATP8A2 ITGA6 BTG2 AMOTL1 BIRC5 GAB1 SLC8A1 TMC4 ANGPT2 SOST TMC8 GOT1 GSN MBD2 IRF1 TRPC1 FAS ITGA10 CYBA MAPK3 IL13 TNFRSF11A HSP90AA1 JUP STK3 ITGA8 TNFRSF10A SP7 TNFRSF10B YAP1 AMOTL2 STRA6 MMP2 ROCK1 MKKS TMEM120A DMD FOS RHOB KCNA1 TMEM150C SLC7A5 COL11A1 HPN CTNNB1 ITGB5 PPARG ANKRD23 TEAD2 SLC9A1 WASF2 PARVA TNC CAV1 MYH9 STK4 MMP14 LMNA ATP1A2 DSP TMEM63B XPC HTT CXCL12 TRPA1 SCN10A CTNNA1 SERPINE1 TUBA1A SLC6A9 DDR2 ITGB8 PDE2A MOB1B NTRK1 PKD1L2 HTR2A CDH11 SCN11A FLNA TLR8 GDF5 DRD2 MYL9 EDN1 ATOH7 KCNA5 ITGB3 DCANP1 LATS1 PHGDH ACTB PTGER4 AQP1 TNFSF14 TNF SUN1 MYC MPO TRPV4 ITGA9 LMNB1 DIAPH1 CD40 CDH2 TMC6 CASP8AP2 MAP3K2 COL4A1 AMOT LIMD1 TNFRSF8 ZYX SCEL CALB1 TMC1 SMPD2 CRADD LHFPL5 KCNQ1 BNIP3 BANF1 THBS1 SLC38A2 GPR68 TLR3 BACE1 ITGB1 LATS2 NPPA PIEZO2 COL6A1 WHRN COL1A1 MAG CHEK1 IL1B TEAD1 PDZD7 ITGA3 ITGB7 RYR2 PECAM1 NF2 RHOA CXCL10 SOX9 IHH SHANK3 AREG BGLAP PKD1L3 ARPC2 CLCN6 TEK MYD88 SYNE2 PKDREJ KCNC1 CNN2 TAGLN PANX1 PKD2 BMP6 PIK3CA KCNK10 MYH10 FGF2 TACR1 ITGAV TLR4 EMD SUN2 PTK2 P2RY1 GPI TMC2 PRKCA BCL10 CDH1 ERCC8 KCNJ2 BDKRB1 COL1A2 MDK ANKRD1 MAP3K1 NEUROG1 WTIP MYLK TCAP TLN2 ITGA2 SLC26A5 SCN9A AJUBA CTNND1 TRPC6 TLR7 CHRNA10 COL4A2 TLR5 FOSB
Column: Table2.xlsx-Genes_327-Gene

Genes (133): BIRC5 TRPV4 PARVA CDH1 SYNE1 SERPINE1 CTNNB1 ITGA8 ITGA3 WTIP RHOB VASP LMNB1 LIMK1 ITGA4 ITGAV ITGA5 CCN1 KCNK2 LIMD1 COL1A2 BCL2L1 LAMB1 PIEZO2 CCN2 CDH11 AMOTL1 MOB1B CAV1 SPP1 BANF1 FLNB MYH9 SUN2 AXL ITGA1 STK3 RHOA MYLK CD44 CDH2 ARPC2 TEAD4 ITGA10 AMOT FERMT2 ITGA11 TEAD1 IPO7 ITGB8 KCNK10 TLN2 SAV1 LIMS1 SYNE2 ZYX NF2 TNC JUP ITGA6 PTK2 ITGA9 VTN AJUBA ROCK1 ANKRD1 CDC42 STK4 TAGLN LIMK2 EMD ACTA2 LAMA4 TRPC6 CFL1 COL6A1 YAP1 COL6A3 COL1A1 TRPC1 VCL MYL9 TLN1 SUN1 ITGB1 KCNK4 WASF2 FLNA AREG SRC PTK2B NUP153 MYH10 PXN TEAD3 PFN1 ITGB3 PANX1 LATS2 PECAM1 CTNND1 COL6A2 THBS1 ITGA2 ITGB7 GPR68 MYC DSP NUP98 CFL2 WWTR1 DIAPH1 FGF2 PIEZO1 TEAD2 ACTG1 COL4A2 ITGB5 ITGB2 LATS1 ARPC1B COL3A1 ROCK2 LMNA CTNNA1 F11R RAC1 COL4A1 MOB1A ACTB ILK FN1 AMOTL2
Column: Table2.xlsx-Core_programs-Gene

Genes (213): LTBR ITGB3 KCNK4 NFKB1 TMEM63A IL13 MAG CSRP3 PKD1 MAPK8 SLC7A5 TMC7 CAV3 BTG2 BDKRB2 CNTNAP2 TGFB1 TEK P2RY1 BDKRB1 MPO ANGPT2 TMC2 RCAN1 PLEC FOSB MBD2 CHEK1 PHGDH GDF5 GPI CAPN2 CALB1 SLC9A1 TMEM150C PECAM1 ANKRD1 KIT HTT TRPV4 PIK3CA COL1A1 IGFBP2 FAS HSP90AA1 MMP2 PTK2 CNN2 MAP1B CDH2 DMD SUN1 PDE2A TCAP GADD45A SCN9A SLC2A1 JUND TIFAB CLCN6 FADD SMPD2 KCNA5 HPN DDR2 AQP1 PTN TLR5 GAB1 WHRN PIEZO2 NTRK1 SLC38A2 TNFRSF8 CASP5 TNFRSF1A PIEZO1 EDN1 HABP4 PTPN11 JUP ITGAM USP53 MDK TMEM87A TNF DRD2 KCNC1 CASP2 PPARG TMC6 IL1B HTR2A CARS1 ERCC8 TTN KRT5 TMEM120A ITGA2 DCANP1 CTNNB1 PTCH1 RYR2 TLR8 FBN1 PSAT1 CYBA COL11A1 BAK1 TLR3 RETN ATAT1 TACR1 TMC3 CASP8 IRF1 BMP6 MEIS2 ENDOG CCNB1 PTPRQ ATR TMC8 CHI3L1 BACE1 MAPK3 THBS1 LHFPL5 PKD2L1 CXCL10 PKD2L2 PTGER4 SHANK3 GOT1 TNFRSF10B F11R SOST MYD88 KCNQ1 TLR7 TUBA1A NRXN1 BGLAP NEUROG1 TNFRSF11A LRP11 ATP8A2 GAP43 PKDREJ CXCL12 SLC6A9 PPL KCNK10 MAP3K14 CHRNA9 ADGRV1 SCEL BCL10 DAG1 CHRNA10 TLR4 SP7 KCNJ2 TMEM63B XPC SLC26A5 PDZD7 ANKRD23 TMC4 MAP3K1 PKD2 ATP1A2 UCN MMP14 GCLC PKD1L1 CRADD KCNK2 TMC1 TXNIP TRPA1 PKD1L3 TNFSF14 CD40 MAP3K2 CASP8AP2 KCNA1 NPPA FGF2 NRXN2 GATA4 BAD STRA6 GSN MAP2K4 CASP1 PRKCA SCN11A PSPH BNIP3 PKD1L2 MKKS ANO3 POSTN IHH TMC5 SLC8A1 FOS TNFRSF10A SCN1A SOX9 ATOH7 SCN10A
Column: Table2.xlsx-GO_annotations-Gene

Genes (9): CASP1 NRXN1 ITGA4 TLN2 TLR8 SPP1 CCNB1 ITGB7 CXCL10
Column: Table3.xlsx-Primary_expression-gene; Table3.xlsx-Sparse_sensitivity-gene; Table3.xlsx-Primary_donor_values-gene; Table3.xlsx-Sparse_donor_values-gene; Table7.xlsx-Meta_results-Gene; and 1 more

Genes (39): CD34 THY1 PROS1 PTN RNASE2 EGF IL6 TNF GRN SEMA3F NAMPT SPP1 THBS1 APP LIFR SELE PECAM1 CD99 TNFSF10 SEMA3B LAIR1 FN1 ENTPD1 CD46 F11R CRYGC PLAU PTPRM PTPRC IL1A CDH5 VEGFA MIF SELPLG CALCR MPZ IGF1 ESAM TNFSF12
Column: Table5.xlsx-Full_CellChat_pairs-pathway_name

Genes (141): CXCL1 ANXA1 COMP HLA-DRA CCL2 CDH5 THBS2 TNFSF12 CCL14 PTN SEMA3C FGF7 VEGFC EFNA5 HLA-DMA COL6A2 COL4A1 TGFB1 LAMB1 LAMA5 SPP1 HLA-E LAMC1 F11R MIF IGFBP3 ADORA3 HLA-DPA1 ANGPTL1 GJC1 COL6A3 CD46 SELPLG HLA-DRB5 TNF HLA-DQA2 PPIA VEGFA NAMPT SEMA5A JAM2 SEMA3A PROS1 COL3A1 JAM3 SELE PDGFC EFNB1 IL6 LAMB2 MPZL1 THBS4 CXCL3 ADM EFNB2 CD99 PDGFA ENTPD1 COL1A2 APOE AREG HSPG2 PECAM1 CXCL8 CD55 POSTN HBEGF MDK TNFSF10 SEMA4D CD69 PTPRM COL4A2 LPAR1 ICAM2 JAG2 GRN THBS3 GAS6 HLA-DQA1 TGM2 HLA-C ICAM1 APP TNXB HLA-DQB1 CCL3L1 EFNA1 EDN1 RARRES2 HLA-DMB FN1 LAMA4 ANGPT2 THBS1 GZMA PDGFD SEMA6A CXCL12 HLA-B HLA-DOA SEMA6B BTC LGALS9 SEMA3E EREG SEMA4A PLAU CCL3 TNC ANGPTL2 CCL18 IL1B HLA-DRB1 THY1 CSF1 HLA-A PGF CADM1 HLA-F JAG1 ESAM SIGLEC1 ANGPTL4 LIF CD34 IGF1 CLEC2B LAIR1 PDGFB VEGFB TGFB2 FGF10 GJA1 COL6A1 CADM3 HLA-DPB1 PTPRC COL1A1 CXCL2 CCL5
Column: Table5.xlsx-Full_CellChat_pairs-ligand; Table5.xlsx-Full_CellChat_pairs-ligand_symbol; Table5.xlsx-Full_CellChat_pairs-ligand_subunits

Genes (94): IL1R2 PECAM1 GJA1 EDNRA PTPRM PLXND1 LILRB3 PILRA NOTCH3 VCAM1 CADM1 SORT1 MPZL1 NUCLEOLIN CDH11 ADGRA2 ACKR3 EPHB2 NOTCH1 SELP ADGRE5 CDH5 FLT1 FGFR1 F2R TLR4 SDC3 JAM3 CD47 SORL1 SDC2 EPHA4 NOTCH2 SELE JAM2 GJC1 CMKLR2 CSF1R EPB41L1 HAVCR2 DAG1 EPHB4 EGFR CD4 PDGFRB BSG CALCRL AXL LRP1 KLRB1 ACKR1 CD36 PLXNB2 JAG1 PTPRC PLXNA2 CADM3 CD74 MRC1 LILRB4 TNFRSF10A TMEM219 LILRB1 CD8A GLG1 FPR3 CD99 P4HB ADGRG1 IGF1R TNFRSF12A TNFRSF1B FPR1 CXCR4 ITGAL F11R CMKLR1 PDGFRA PLAUR CCR1 SV2B TEK TNFRSF1A CD44 ENTPD1 TNFRSF21 ESAM PLXNA3 MERTK SDC4 TMIGD3 SPN KDR NOTCH4
Column: Table5.xlsx-Full_CellChat_pairs-receptor; Table5.xlsx-Full_CellChat_pairs-receptor_symbol; Table5.xlsx-Full_CellChat_pairs-receptor_subunits

Genes (40): ITGA2 SPP1 COL6A2 MYH9 ITGA8 PKD1 STRA6 CDH1 LIMD1 IL1B NRXN1 CAV3 KRT5 MAP3K2 FAS AREG ATR HPN COL4A2 CXCL10 LMNB1 SLC9A1 GSN NRXN2 SUN2 COL6A1 WTIP PLEC PSAT1 PPL MAPK3 ITGA4 IRF1 POSTN CASP5 TNFSF14 SLC7A5 TIFAB TLR8 ITGB7
Column: Table6.xlsx-M_top40_effects-Gene

Genes (217): PECAM1 HPN PXN STK4 AMOTL1 MAP2K4 CD44 ACTG1 BTG2 PTN AMOT TRPC1 AJUBA ITGB1 TNF ATP8A2 FLNB PDE2A MAPK3 ITGA5 MYH9 NF2 MBD2 PPL CTNNA1 COL1A2 KCNJ2 ITGA3 LIMS1 IGFBP2 CAV3 HTT MAP1B RHOB TEK TLR8 DAG1 TMEM120A TMEM63A LRP11 LATS1 TLR3 TAGLN PDZD7 AXL LIMK1 ITGA2 RAC1 PSAT1 PFN1 JUND TRPV4 JUP LMNB1 STK3 MYC SLC38A2 HABP4 ITGB7 SUN2 AMOTL2 BDKRB2 XPC UCN AREG LAMA4 COL6A3 CXCL12 SPP1 TMEM87A TRPA1 CASP8AP2 MKKS NTRK1 PHGDH ATR STRA6 PANX1 TEAD2 MAP3K2 COL6A2 BIRC5 GAP43 TLN1 PTCH1 FADD CDC42 TNFRSF10B ITGB3 CHEK1 ARPC2 CASP5 NUP153 LIMD1 NUP98 COL1A1 ERCC8 TMC7 TNFRSF10A MAP3K14 IL1B TMEM63B DDR2 FLNA CDH11 ATP1A2 PTPN11 CCNB1 FOSB DMD PLEC TNFSF14 CNN2 BAD GSN MMP14 ZYX MAP3K1 PTPRQ PTK2B TIFAB CLCN6 CTNNB1 THBS1 ITGA8 WASF2 LMNA PIEZO1 IPO7 USP53 ITGB5 F11R PKD2 CYBA PKD1L2 FERMT2 GDF5 MYLK CXCL10 BCL10 CD40 MAPK8 FAS SLC6A9 COL4A2 SCN9A ITGA6 ITGA4 RCAN1 LATS2 MOB1B MYH10 ANKRD23 ITGA1 CHRNA10 SLC9A1 COL6A1 IRF1 TLR7 TLR5 ENDOG WTIP TGFB1 SUN1 SRC PSPH CASP1 MOB1A BMP6 CAPN2 WWTR1 KCNQ1 SHANK3 SLC8A1 TLR4 KRT5 SLC7A5 ITGAV GPR68 PKD1 TCAP TEAD3 SYNE2 TNC COL4A1 NRXN2 NFKB1 SOX9 MYL9 FOS BANF1 KIT LTBR KCNK2 MEIS2 EMD TMC5 CASP8 ATAT1 PIK3CA PARVA BACE1 GCLC ITGA11 NRXN1 MPO CHI3L1 YAP1 ITGB2 PPARG TUBA1A HSP90AA1 TMC4 CDH1 TLN2 POSTN ANO3
Column: Table6.xlsx-N_displayed_effects-Gene

Genes (296): PTCH1 GAP43 RYR2 MAP3K2 LMNA MYD88 GCLC IRF1 MAP3K14 HABP4 MAP3K1 TLN2 F11R BANF1 STK4 FBN1 JUND CD40 WWTR1 CTNNB1 TNC TRPV4 ITGAM TLN1 DMD XPC NUP98 PECAM1 STRA6 TNFRSF8 ARPC1B ERCC8 LATS2 FERMT2 SLC38A2 ITGA6 PIK3CA PTK2B CFL2 CDH11 CFL1 PSPH NF2 PTPN11 PARVA CHRNA10 IGFBP2 PFN1 TLR4 MMP14 ITGB8 CTNND1 FOS BCL10 TRPA1 MAP1B CAPN2 TUBA1A STK3 KCNA1 MOB1A MOB1B CNN2 LIMD1 CCNB1 LMNB1 PLEC TMC1 MYC ITGA11 SLC9A1 RCAN1 TNFRSF11A MAP2K4 TMEM63B MMP2 FGF2 TNF PKD1L1 TNFSF14 CRADD TIFAB CASP8 FOSB ITGA10 ITGB2 TMC5 SYNE2 AJUBA ATP8A2 KCNK2 PKD1L3 SUN1 GAB1 TNFRSF1A COL1A2 GADD45A AMOTL1 VASP MYL9 SPP1 KIT ACTA2 RAC1 GPR68 NRXN1 SMPD2 CHI3L1 CXCL12 SOX9 SERPINE1 TRPC1 ATAT1 PPARG TMEM87A GSN FN1 CAV1 VTN TEAD1 MAPK8 RHOB ROCK2 FAS TNFRSF10A TAGLN YAP1 TMC4 ITGB3 SCN11A SLC8A1 MYLK HPN IL1B ATR HTT PKD1 TCAP PKD2 CHEK1 AXL COL6A3 FADD TRPC6 PHGDH TACR1 TMC6 GDF5 SCEL LTBR COL6A1 BAK1 LIMS1 MBD2 COL11A1 TMEM150C LAMB1 ITGA5 COL1A1 P2RY1 ITGA2 ITGA9 ZYX BCL2L1 ITGB7 KCNK10 ITGA4 CLCN6 FLNB MPO KCNQ1 SHANK3 TLR7 LIMK1 LRP11 CYBA VCL IPO7 TEAD3 ACTG1 DSP CNTNAP2 CTNNA1 CDH2 GPI TMC8 WASF2 ANO3 AQP1 PSAT1 PKD2L1 PDE2A LATS1 TLR3 DDR2 MKKS MYH10 SRC CASP2 COL6A2 ITGA1 SYNE1 ITGAV CXCL10 TMEM63A PRKCA PIEZO1 TTN KCNA5 ARPC2 PTGER4 SLC2A1 NUP153 BTG2 PTK2 PTN NFKB1 BDKRB1 TNFRSF10B TEAD2 MEIS2 NRXN2 PXN SUN2 AMOTL2 NTRK1 MAPK3 CASP8AP2 TXNIP CASP5 PANX1 TEK ANKRD23 SLC7A5 FLNA JUP RHOA LAMA4 ITGA3 BACE1 ATP1A2 DIAPH1 AMOT CDC42 UCN USP53 MYH9 POSTN BDKRB2 LIMK2 DAG1 BIRC5 THBS1 ITGA8 PKD1L2 AREG PIEZO2 ILK MDK CDH1 SAV1 ROCK1 EMD BMP6 EDN1 ITGB1 COL4A1 PDZD7 KCNJ2 BAD HTR2A HSP90AA1 TMC7 TEAD4 ENDOG SCN9A KRT5 COL4A2 PPL TGFB1 WTIP TLR5 BNIP3 COL3A1 PKDREJ TLR8 ITGB5 CAV3 PTPRQ CD44 ANGPT2 TMEM120A SLC6A9 CASP1 ACTB GOT1
Column: Table6.xlsx-All_compendium_effects-Gene

Genes (8): TLN2 SPP1 ITGA4 CXCL10 NRXN1 TLR8 ITGB7 CCNB1
Column: Table9.xlsx-Figure6F_24_pairs-gene

Paper: PMC13808996
